Paper: PMC7086291
Source: Rummagene, which extracts columns of genes from supplementary tables. Genes are given as human symbols even where the study used another organism, and not in the table's order.

Column: etm-19-04-2997.nxml--Gene_primer
Caption: GAPDH as the reference gene. The sequences of all primer pairs are listed in **Table I**  List of PCR primersELANEForwardReverseBTG2BRCA1CHAF1ATP63CXCL8GFI1CCND1SPI1CEBPEGATA1TAL1MCM4TREM1GAPDH
Genes (15): BRCA1, BTG2, CCND1, CEBPE, CHAF1A, CXCL8, ELANE, GAPDH, GATA1, GFI1, MCM4, SPI1, TAL1, TP63, TREM1
